Paper: PMC12294486
Source: Rummagene, which extracts columns of genes from supplementary tables. Genes are given as human symbols even where the study used another organism, and not in the table's order.

Column: ijms-26-06664.nxml-Table_1-Gene
Genes (12): SOX9 SOX2 SMAD2 ZEB1 CA9 FZD1 CCND1 PORCN BNIP3 S100P IGFBP3 S100A2
